Paper: PMC13576190
Source: Rummagene, which extracts columns of genes from supplementary tables. Genes are given as human symbols even where the study used another organism, and not in the table's order.

Column: v1.xml-Table_3-Antibodies
Genes (6): AKT1, BHLHE22, SPP1, RUNX2, BGLAP, GAPDH
